Source: Rummagene, which extracts columns of genes from supplementary tables. Genes are given as human symbols even where the study used another organism, and not in the table's order.

Genes (5): CCR6, CD38, CD4, CD8A, CXCR3
Column: DataSheet1.pdf-0-Th1_Th2_Th17

Genes (44): CXCL13, CXCL5, CXCL8, CXCL9, FCGR3A, FGF2, GZMB, HAVCR2, HGF, HLA-DRB1, ICOSLG, IDO1, IFNA1, IFNG, IL10, IL12A, IL13, IL15, IL16, IL17A, IL18, IL1B, IL2, IL20, IL21, IL23A, IL2RA, IL3, IL31, IL4, IL5, IL6, IL7, IL9, ITGAM, KLRC1, KLRC2, KLRD1, KLRF1, LAG3, LAMP1, LIF, LTA, MIF
Column: DataSheet1.pdf-2-CXCL11

Genes (21): NCAM1, NCR1, NCR2, NCR3, PDCD1, PDCD1LG2, PRF1, SELL, SLAMF7, TIGIT, TNF, TNFRSF1B, TNFRSF8, TNFRSF9, TNFSF10, TNFSF12, TNFSF13, TNFSF13B, TNFSF9, TSLP, VEGFA
Column: DataSheet1.pdf-3-MMP1

Genes (21): CCL2, CCL7, CCL8, CXCL10, CXCL11, CXCL9, IL3, IL31, IL4, IL5, IL6, IL7, IL9, KITLG, LIF, LTA, MIF, TNF, TNFRSF1B, TNFSF10, TSLP
Column: DataSheet1.pdf-4-Analyte

Paper: PMC11850243
